Paper: PMC4231948
Source: Rummagene, which extracts columns of genes from supplementary tables. Genes are given as human symbols even where the study used another organism, and not in the table's order.

Column: fncel-08-00353.nxml--B
Caption: from WT and endstage SOD1G93A mice. Results are given in Figure 4 and Table **2B**MCUMICU1MCUR1LETM1UCP2UCP3MNCXPMCA1PMCA2PMCA3PMCA4NCX1NCX2NCX3
Genes (13): ATP2B3, MICU1, MCUR1, SLC8A2, UCP2, ATP2B2, SLC8A1, LETM1, SLC8A3, UCP3, ATP2B1, ATP2B4, MCU
